Gene lists read by software from the paper's tables and supplementary files (Rummagene). Names were converted to human gene symbols, whatever the organism studied; row order is not kept.

Genes (16): TRIM21 TRIM23 TRIM7 PML TRIM56 TRIM29 TRIM38 TRIM32 TRIM43 TRIM13 TRIM25 TRIM10 TRIM26 TRIM41 TRIM14 TRIM28
Column: viruses-16-01738.nxml-Table_1-TRIM

Paper: PMC11599090
